Paper: PMC10574733
Gene lists read by software from the paper's tables and supplementary files (Rummagene). Names were converted to human gene symbols, whatever the organism studied; row order is not kept.

Column: nutrients-15-04108.nxml--Group
Caption: level of CRP on day 21 was considerably higher in the untreated AA group (**Table 4**)  Levels of C-reactive protein in plasma[µg/mL]HCAAMTXSF1SF2SF1 + MSF2 + M
Genes (5): SRSF1, MTX1, SF1, TEAD1, TCN1
